Paper: PMC6205540
Source: Rummagene, which extracts columns of genes from supplementary tables. Genes are given as human symbols even where the study used another organism, and not in the table's order.

Column: cmar-10-4817.nxml--Primers
Caption: Primers of quantitative PCRGRP78CHOPATF6ATF4PERKGADD34
Genes (6): ATF4, ATF6, DDIT3, EIF2AK3, HSPA5, PPP1R15A
